Paper: PMC2683970
Source: Rummagene, which extracts columns of genes from supplementary tables. Genes are given as human symbols even where the study used another organism, and not in the table's order.

Column: v1.xml-TABLE_4-Marker
Genes (5): CCR7, CD27, CD28, IL7R, SELL
